Paper: PMC7479526
Source: Rummagene, which extracts columns of genes from supplementary tables. Genes are given as human symbols even where the study used another organism, and not in the table's order.

Column: ol-20-05-12049.nxml--Gene
Caption: expression + (0.4152 × DDAH2 expression). The corresponding coefficients and P-values are presented in **Table I**  HR (95% CI) and P-values generated from the univariate Cox regression analysis in the dataset for each geneSIRPDKIF11ZNF117C7orf60FHDC1DDAH2
Genes (6): DDAH2 FHDC1 KIF11 SAMTOR SIRPD ZNF117
